Paper: PMC4673434
Source: Rummagene, which extracts columns of genes from supplementary tables. Genes are given as human symbols even where the study used another organism, and not in the table's order.

Column: srep17822.nxml--Unnamed_0
Caption: crisis (GSE35007). The list of top 10 DE genes is presented for each meta-analysis (**Table 5**)  Top 10 DE genes identified in the meta-analysis between heme-stimulated endothelial cells and clinical samplesGene nameFGF13PDPNPLA1APGM5MRC1CA2KBTBD11KRT23HSD17B2GPAT2TCL1ACLCC12orf57CD3GITM2C
Genes (20): C12orf57 CA1 CCR7 CD3G GYPB HBD IFI27 IL7R LRPAP1 MAP3K7CL OSBP2 PARK7 PHB2 RAP1GAP RGS19 RUNDC3A SLC4A1 SNRPD3 TMCC2 XK

Column: srep17822.nxml--Heme-stimulated_endothelial_cells_x_plasma_ACS_-stimulated_EC
Genes (12): ACKR1 BST2 C7 CA1 CCL23 IFI27 IFI44L IFIT1 LYPD1 RUNDC3A SELENBP1 TMCC2

Column: srep17822.nxml--Unnamed_3
Genes (15): C12orf57 CA2 CD3G CLC FGF13 GPAT2 HSD17B2 ITM2C KBTBD11 KRT23 MRC1 PDPN PGM5 PLA1A TCL1A
